Paper: PMC6739599
Gene lists read by software from the paper's tables and supplementary files (Rummagene). Names were converted to human gene symbols, whatever the organism studied; row order is not kept.

Column: mmc2.xlsx-Table_S3-Table_S3_Summary_of_functions_of_protein_folding-_and_stabilization_related_genes
Caption: Supplementary tables
Genes (9): BAG3 FBXO7 GAPDH HSPB1 HSPE1 PDIA3 PIN1 TNIP2 TRAP1
